Paper: PMC4881214
Gene lists read by software from the paper's tables and supplementary files (Rummagene). Names were converted to human gene symbols, whatever the organism studied; row order is not kept.

Column: 40104_2016_Article_90.nxml--Target
Caption: BMP2, FKBP4 and HAND2 were observed in luminal epithelium and glandular epithelium (Figs. 2, **3**)  The expression of different position of target proteins in endometrium of sowsAttachment sitesIHHNR2F2BMP2FKBP4HAND2
Genes (5): BMP2, FKBP4, HAND2, IHH, NR2F2
